Gene lists read by software from the paper's tables and supplementary files (Rummagene). Names were converted to human gene symbols, whatever the organism studied; row order is not kept.

Genes (5): IL4, IL5, IL2, IL6, IL10
Column: v1.xml-Table_2-Cytokine

Paper: PMC2832748
